Paper: PMC12482972
Source: Rummagene, which extracts columns of genes from supplementary tables. Genes are given as human symbols even where the study used another organism, and not in the table's order.

Column: v1.xml-Table_1-Variant
Genes (16): ASXL1, BCOR, BCORL1, CBL, GATA2, IKZF1, KMT2D, PHF6, RUNX1, SETD2, TET2, TP53, U2AF1, UBE2A, WT1, XPO1
